Paper: PMC12576294
Gene lists read by software from the paper's tables and supplementary files (Rummagene). Names were converted to human gene symbols, whatever the organism studied; row order is not kept.

Column: Table_1.docx-1-Gene
Genes (18): APOA5, CDH13, CLUL1, DAB2IP, DOT1L, EPHA7, FBN1, LOXL1, LRP1, LRRC4C, LTBP4, MEIOSIN, PLA2G4D, PLCE1, SUGCT, TGFB2, TUBD1, ULK4
